Paper: PMC5517040 (part 32 of 40)
Gene lists read by software from the paper's tables and supplementary files (Rummagene). Names were converted to human gene symbols, whatever the organism studied; row order is not kept.

Column: pcbi.1005633.s013.xlsx-Table_S11-Unnamed_368
Caption: influenza symptoms, as shown in Fig 3 and S2 Fig. There were 10 sDNBs (**S11 Table**)  sDNB and early-warning signals based on the other threshold.(XLSX)  Click here for additional data file
Genes (9): FKBPL, PSMC6, NOD2, TNFRSF14, TLR5, H4C13, ECI1, COMMD8, SPHK1

Column: pcbi.1005633.s013.xlsx-Table_S11-Unnamed_369
Caption: influenza symptoms, as shown in Fig 3 and S2 Fig. There were 10 sDNBs (**S11 Table**)  sDNB and early-warning signals based on the other threshold.(XLSX)  Click here for additional data file
Genes (9): DYNLT1, EFNA1, MTHFD2, FAS, TRA2A, RABGGTA, PRKAG1, COPS2, CTSZ

Column: pcbi.1005633.s013.xlsx-Table_S11-Unnamed_370
Caption: influenza symptoms, as shown in Fig 3 and S2 Fig. There were 10 sDNBs (**S11 Table**)  sDNB and early-warning signals based on the other threshold.(XLSX)  Click here for additional data file
Genes (9): BEX1, GASK1B, B4GALT5, SASH1, IL1B, OSBPL1A, TLR7, HAGH, TRIM25

Column: pcbi.1005633.s013.xlsx-Table_S11-Unnamed_371
Caption: influenza symptoms, as shown in Fig 3 and S2 Fig. There were 10 sDNBs (**S11 Table**)  sDNB and early-warning signals based on the other threshold.(XLSX)  Click here for additional data file
Genes (9): NMI, RBCK1, JPT1, TBC1D2B, LYRM2, PSME3IP1, PKN2, KCTD12, RAB11FIP1

Column: pcbi.1005633.s013.xlsx-Table_S11-Unnamed_372
Caption: influenza symptoms, as shown in Fig 3 and S2 Fig. There were 10 sDNBs (**S11 Table**)  sDNB and early-warning signals based on the other threshold.(XLSX)  Click here for additional data file
Genes (9): LSM6, PGGT1B, MYH10, MAT2B, OSBPL8, DHRS9, MR1, RNF114, TMEM140

Column: pcbi.1005633.s013.xlsx-Table_S11-Unnamed_373
Caption: influenza symptoms, as shown in Fig 3 and S2 Fig. There were 10 sDNBs (**S11 Table**)  sDNB and early-warning signals based on the other threshold.(XLSX)  Click here for additional data file
Genes (9): CIAO2B, PGK1, KRT33B, CDKN1C, TNFSF12, MED6, GDPD5, DRD1, DESI1

Column: pcbi.1005633.s013.xlsx-Table_S11-Unnamed_374
Caption: influenza symptoms, as shown in Fig 3 and S2 Fig. There were 10 sDNBs (**S11 Table**)  sDNB and early-warning signals based on the other threshold.(XLSX)  Click here for additional data file
Genes (9): POMP, TRIM22, MN1, CIRSR, IFI44L, IRAK4, HERC6, MECOM, DDX3X

Column: pcbi.1005633.s013.xlsx-Table_S11-Unnamed_375
Caption: influenza symptoms, as shown in Fig 3 and S2 Fig. There were 10 sDNBs (**S11 Table**)  sDNB and early-warning signals based on the other threshold.(XLSX)  Click here for additional data file
Genes (9): UBE2W, PLAGL1, DNAJC12, CRIPT, TRMT112, KCTD5, EIF3E, ABTB2, C1GALT1

Column: pcbi.1005633.s013.xlsx-Table_S11-Unnamed_376
Caption: influenza symptoms, as shown in Fig 3 and S2 Fig. There were 10 sDNBs (**S11 Table**)  sDNB and early-warning signals based on the other threshold.(XLSX)  Click here for additional data file
Genes (9): NLK, UBE2J1, DCN, USP9Y, ANXA4, BAZ1A, APOBEC3A, SZRD1, TGFA

Column: pcbi.1005633.s013.xlsx-Table_S11-Unnamed_377
Caption: influenza symptoms, as shown in Fig 3 and S2 Fig. There were 10 sDNBs (**S11 Table**)  sDNB and early-warning signals based on the other threshold.(XLSX)  Click here for additional data file
Genes (9): PHTF2, RPS27L, GCH1, KPNB1, LIPT1, GLRX, SRGAP2, FFAR2, LILRA1

Column: pcbi.1005633.s013.xlsx-Table_S11-Unnamed_378
Caption: influenza symptoms, as shown in Fig 3 and S2 Fig. There were 10 sDNBs (**S11 Table**)  sDNB and early-warning signals based on the other threshold.(XLSX)  Click here for additional data file
Genes (9): GCH1, P2RX4, FZD6, TNFAIP6, MTSS1, ADM, EIF4G3, SDHAF1, NFIL3

Column: pcbi.1005633.s013.xlsx-Table_S11-Unnamed_379
Caption: influenza symptoms, as shown in Fig 3 and S2 Fig. There were 10 sDNBs (**S11 Table**)  sDNB and early-warning signals based on the other threshold.(XLSX)  Click here for additional data file
Genes (9): TM9SF1, NR0B2, KIAA0930, OGN, CD177, HPSE, BCL2L11, SULT1B1, TRIB2

Column: pcbi.1005633.s013.xlsx-Table_S11-Unnamed_380
Caption: influenza symptoms, as shown in Fig 3 and S2 Fig. There were 10 sDNBs (**S11 Table**)  sDNB and early-warning signals based on the other threshold.(XLSX)  Click here for additional data file
Genes (9): NBN, SEC22B, NTAN1, LYPLA1, WIPI1, OSBPL8, LAIR1, IFIT1, MRPL35

Column: pcbi.1005633.s013.xlsx-Table_S11-Unnamed_381
Caption: influenza symptoms, as shown in Fig 3 and S2 Fig. There were 10 sDNBs (**S11 Table**)  sDNB and early-warning signals based on the other threshold.(XLSX)  Click here for additional data file
Genes (9): CRK, C2, RNF114, ADPRH, SIVA1, SPHK1, PRPF40A, CERT1, TJP1

Column: pcbi.1005633.s013.xlsx-Table_S11-Unnamed_382
Caption: influenza symptoms, as shown in Fig 3 and S2 Fig. There were 10 sDNBs (**S11 Table**)  sDNB and early-warning signals based on the other threshold.(XLSX)  Click here for additional data file
Genes (9): SRP19, MAGEA11, COX5B, EDEM2, MED28, TBC1D8, HOXB7, HMGB2, MYL6

Column: pcbi.1005633.s013.xlsx-Table_S11-Unnamed_383
Caption: influenza symptoms, as shown in Fig 3 and S2 Fig. There were 10 sDNBs (**S11 Table**)  sDNB and early-warning signals based on the other threshold.(XLSX)  Click here for additional data file
Genes (9): IFITM3, CCNB2, SMCHD1, PRKAG2, TMED2, H3C3, PRPS1, LRP12, PGPEP1

Column: pcbi.1005633.s013.xlsx-Table_S11-Unnamed_384
Caption: influenza symptoms, as shown in Fig 3 and S2 Fig. There were 10 sDNBs (**S11 Table**)  sDNB and early-warning signals based on the other threshold.(XLSX)  Click here for additional data file
Genes (9): HERC6, YIPF5, GCNT1, TEP1, CKLF, LIF, APOBEC3A, PDLIM5, NDUFA1

Column: pcbi.1005633.s013.xlsx-Table_S11-Unnamed_385
Caption: influenza symptoms, as shown in Fig 3 and S2 Fig. There were 10 sDNBs (**S11 Table**)  sDNB and early-warning signals based on the other threshold.(XLSX)  Click here for additional data file
Genes (9): GLB1L, ZC3HAV1, MAGEA12, SLC12A8, TAF4B, GTPBP1, RER1, MERTK, S100A9

Column: pcbi.1005633.s013.xlsx-Table_S11-Unnamed_386
Caption: influenza symptoms, as shown in Fig 3 and S2 Fig. There were 10 sDNBs (**S11 Table**)  sDNB and early-warning signals based on the other threshold.(XLSX)  Click here for additional data file
Genes (9): HAS2, DNAJC13, GLRX, IFI30, NT5M, PLA2G4A, KANSL1L, TMX1, UFC1

Column: pcbi.1005633.s013.xlsx-Table_S11-Unnamed_387
Caption: influenza symptoms, as shown in Fig 3 and S2 Fig. There were 10 sDNBs (**S11 Table**)  sDNB and early-warning signals based on the other threshold.(XLSX)  Click here for additional data file
Genes (9): NRAP, PSMB10, OGN, DUSP1, CREG1, CDC45, IFI44, P2RX7, TYMP

Column: pcbi.1005633.s013.xlsx-Table_S11-Unnamed_388
Caption: influenza symptoms, as shown in Fig 3 and S2 Fig. There were 10 sDNBs (**S11 Table**)  sDNB and early-warning signals based on the other threshold.(XLSX)  Click here for additional data file
Genes (9): MICALL1, GCNT1, RTCB, CENPU, UPP1, RNF114, XIAP, TIMM10B, CREG1

Column: pcbi.1005633.s013.xlsx-Table_S11-Unnamed_389
Caption: influenza symptoms, as shown in Fig 3 and S2 Fig. There were 10 sDNBs (**S11 Table**)  sDNB and early-warning signals based on the other threshold.(XLSX)  Click here for additional data file
Genes (9): COX5B, EPB41L4B, ADM, UBE2W, KDSR, SLC39A1, IGFLR1, PPM1A, C9orf78

Column: pcbi.1005633.s013.xlsx-Table_S11-Unnamed_390
Caption: influenza symptoms, as shown in Fig 3 and S2 Fig. There were 10 sDNBs (**S11 Table**)  sDNB and early-warning signals based on the other threshold.(XLSX)  Click here for additional data file
Genes (9): UQCRH, PEA15, ATG7, CALCOCO2, PSMB9, UTS2, TTC33, AOC2, CARD8

Column: pcbi.1005633.s013.xlsx-Table_S11-Unnamed_391
Caption: influenza symptoms, as shown in Fig 3 and S2 Fig. There were 10 sDNBs (**S11 Table**)  sDNB and early-warning signals based on the other threshold.(XLSX)  Click here for additional data file
Genes (9): WSB2, S100P, CLDN17, RUBCN, CDCA8, DYRK1A, BAZ1A, SQOR, DDAH2

Column: pcbi.1005633.s013.xlsx-Table_S11-Unnamed_392
Caption: influenza symptoms, as shown in Fig 3 and S2 Fig. There were 10 sDNBs (**S11 Table**)  sDNB and early-warning signals based on the other threshold.(XLSX)  Click here for additional data file
Genes (9): TAP1, NLGN1, TGS1, KIAA0319L, ELF4, ATP5PF, ATP1B3, GPC3, ATG3

Column: pcbi.1005633.s013.xlsx-Table_S11-Unnamed_393
Caption: influenza symptoms, as shown in Fig 3 and S2 Fig. There were 10 sDNBs (**S11 Table**)  sDNB and early-warning signals based on the other threshold.(XLSX)  Click here for additional data file
Genes (9): TMED9, H3-4, CENPN, OPN1SW, VASH2, IFI44L, OAS3, CCDC69, SLC31A2

Column: pcbi.1005633.s013.xlsx-Table_S11-Unnamed_394
Caption: influenza symptoms, as shown in Fig 3 and S2 Fig. There were 10 sDNBs (**S11 Table**)  sDNB and early-warning signals based on the other threshold.(XLSX)  Click here for additional data file
Genes (9): ROCK2, ZNF117, FH, SQOR, HMBS, CLEC2B, NSL1, PLAGL1, RAB32

Column: pcbi.1005633.s013.xlsx-Table_S11-Unnamed_395
Caption: influenza symptoms, as shown in Fig 3 and S2 Fig. There were 10 sDNBs (**S11 Table**)  sDNB and early-warning signals based on the other threshold.(XLSX)  Click here for additional data file
Genes (8): APOE, H3C4, FGL2, EFEMP1, C1GALT1C1, ANXA1, ELF1, TLK2

Column: pcbi.1005633.s013.xlsx-Table_S11-Unnamed_396
Caption: influenza symptoms, as shown in Fig 3 and S2 Fig. There were 10 sDNBs (**S11 Table**)  sDNB and early-warning signals based on the other threshold.(XLSX)  Click here for additional data file
Genes (9): UBA6, ZNF207, H4C8, FLVCR2, KIF20A, COMMD10, CFH, GTPBP2, KCNE5

Column: pcbi.1005633.s013.xlsx-Table_S11-Unnamed_397
Caption: influenza symptoms, as shown in Fig 3 and S2 Fig. There were 10 sDNBs (**S11 Table**)  sDNB and early-warning signals based on the other threshold.(XLSX)  Click here for additional data file
Genes (9): WNT2B, NPC2, HECTD3, DHRS12, MDK, TNFRSF17, PLAAT4, PLAC8, TYMP

Column: pcbi.1005633.s013.xlsx-Table_S11-Unnamed_398
Caption: influenza symptoms, as shown in Fig 3 and S2 Fig. There were 10 sDNBs (**S11 Table**)  sDNB and early-warning signals based on the other threshold.(XLSX)  Click here for additional data file
Genes (9): VEGFA, IFI27, CDK17, PFKM, ATG3, AKR1A1, CD28, NRBF2, APOH

Column: pcbi.1005633.s013.xlsx-Table_S11-Unnamed_399
Caption: influenza symptoms, as shown in Fig 3 and S2 Fig. There were 10 sDNBs (**S11 Table**)  sDNB and early-warning signals based on the other threshold.(XLSX)  Click here for additional data file
Genes (9): DYRK2, NEIL3, SOAT2, NDUFA2, CTBS, SECTM1, NEU1, TRIM21, TRIM26

Column: pcbi.1005633.s013.xlsx-Table_S11-Unnamed_400
Caption: influenza symptoms, as shown in Fig 3 and S2 Fig. There were 10 sDNBs (**S11 Table**)  sDNB and early-warning signals based on the other threshold.(XLSX)  Click here for additional data file
Genes (9): SLC17A5, C3, SFT2D2, C2, PSEN2, EIF2AK1, SLC35D1, GMFB, JAK2

Column: pcbi.1005633.s013.xlsx-Table_S11-Unnamed_401
Caption: influenza symptoms, as shown in Fig 3 and S2 Fig. There were 10 sDNBs (**S11 Table**)  sDNB and early-warning signals based on the other threshold.(XLSX)  Click here for additional data file
Genes (9): PSMB9, DRAP1, C1GALT1, RNF114, RBM47, NKIRAS2, CIAO2B, THAP10, COX7A2

Column: pcbi.1005633.s013.xlsx-Table_S11-Unnamed_402
Caption: influenza symptoms, as shown in Fig 3 and S2 Fig. There were 10 sDNBs (**S11 Table**)  sDNB and early-warning signals based on the other threshold.(XLSX)  Click here for additional data file
Genes (8): TMEM62, REG1B, GIMAP4, GMPR, IPO8, NENF, ARFIP1, IL10RB

Column: pcbi.1005633.s013.xlsx-Table_S11-Unnamed_403
Caption: influenza symptoms, as shown in Fig 3 and S2 Fig. There were 10 sDNBs (**S11 Table**)  sDNB and early-warning signals based on the other threshold.(XLSX)  Click here for additional data file
Genes (9): TOR3A, EXT1, ZCCHC2, RAI14, C12orf43, TAAR5, ATP5F1C, C1QB, CLEC4A

Column: pcbi.1005633.s013.xlsx-Table_S11-Unnamed_404
Caption: influenza symptoms, as shown in Fig 3 and S2 Fig. There were 10 sDNBs (**S11 Table**)  sDNB and early-warning signals based on the other threshold.(XLSX)  Click here for additional data file
Genes (9): BRCA1, TRAK2, SPATS2, APOL1, KCNE5, ICAM1, PPP3R1, DNAJC13, TNFSF15

Column: pcbi.1005633.s013.xlsx-Table_S11-Unnamed_405
Caption: influenza symptoms, as shown in Fig 3 and S2 Fig. There were 10 sDNBs (**S11 Table**)  sDNB and early-warning signals based on the other threshold.(XLSX)  Click here for additional data file
Genes (9): RO60, EPHB1, ZNF460, OLFML3, TAP1, UQCRH, SMCHD1, ECI1, EIF4E

Column: pcbi.1005633.s013.xlsx-Table_S11-Unnamed_406
Caption: influenza symptoms, as shown in Fig 3 and S2 Fig. There were 10 sDNBs (**S11 Table**)  sDNB and early-warning signals based on the other threshold.(XLSX)  Click here for additional data file
Genes (9): MAD2L1BP, SERPINB1, PIGQ, IFIH1, GLRX, MSRB2, YIPF5, TANK, HTRA1

Column: pcbi.1005633.s013.xlsx-Table_S11-Unnamed_407
Caption: influenza symptoms, as shown in Fig 3 and S2 Fig. There were 10 sDNBs (**S11 Table**)  sDNB and early-warning signals based on the other threshold.(XLSX)  Click here for additional data file
Genes (9): CD164, YIPF5, SERPINA2, RHBDF2, TUBB2B, CLEC3B, FYB1, CDC73, IRF5

Column: pcbi.1005633.s013.xlsx-Table_S11-Unnamed_408
Caption: influenza symptoms, as shown in Fig 3 and S2 Fig. There were 10 sDNBs (**S11 Table**)  sDNB and early-warning signals based on the other threshold.(XLSX)  Click here for additional data file
Genes (9): OAS3, PPP2R5A, LY6E, MYD88, EGR1, YKT6, GATD3, GNAT2, MR1

Column: pcbi.1005633.s013.xlsx-Table_S11-Unnamed_409
Caption: influenza symptoms, as shown in Fig 3 and S2 Fig. There were 10 sDNBs (**S11 Table**)  sDNB and early-warning signals based on the other threshold.(XLSX)  Click here for additional data file
Genes (9): ACE2, CDK17, HSP90AA1, RAD54L, RPIA, CELA3B, RAD21, EXT1, TCF4

Column: pcbi.1005633.s013.xlsx-Table_S11-Unnamed_410
Caption: influenza symptoms, as shown in Fig 3 and S2 Fig. There were 10 sDNBs (**S11 Table**)  sDNB and early-warning signals based on the other threshold.(XLSX)  Click here for additional data file
Genes (9): NKIRAS2, STEAP4, PLAC8, BST1, CWF19L1, PNMA8A, DNAJB14, CNBP, PRRG4

Column: pcbi.1005633.s013.xlsx-Table_S11-Unnamed_411
Caption: influenza symptoms, as shown in Fig 3 and S2 Fig. There were 10 sDNBs (**S11 Table**)  sDNB and early-warning signals based on the other threshold.(XLSX)  Click here for additional data file
Genes (9): CRLF1, MAFB, LY96, S100A13, SNX2, H4C8, OGFOD3, IFNGR1, RERE

Column: pcbi.1005633.s013.xlsx-Table_S11-Unnamed_412
Caption: influenza symptoms, as shown in Fig 3 and S2 Fig. There were 10 sDNBs (**S11 Table**)  sDNB and early-warning signals based on the other threshold.(XLSX)  Click here for additional data file
Genes (9): MNDA, H3C4, ATP5MJ, AKAP7, EIF4EBP1, PHACTR2, AK1, CHCHD2, TRIM23

Column: pcbi.1005633.s013.xlsx-Table_S11-Unnamed_413
Caption: influenza symptoms, as shown in Fig 3 and S2 Fig. There were 10 sDNBs (**S11 Table**)  sDNB and early-warning signals based on the other threshold.(XLSX)  Click here for additional data file
Genes (9): TM4SF1, EDNRB, CD38, UPP1, MAPK14, POLE3, ADAM10, ASNSD1, CCDC181

Column: pcbi.1005633.s013.xlsx-Table_S11-Unnamed_414
Caption: influenza symptoms, as shown in Fig 3 and S2 Fig. There were 10 sDNBs (**S11 Table**)  sDNB and early-warning signals based on the other threshold.(XLSX)  Click here for additional data file
Genes (9): PEF1, HERC6, DCPH1, C1RL, ATP5PB, ANO10, TMEM123, RIN2, CP

Column: pcbi.1005633.s013.xlsx-Table_S11-Unnamed_415
Caption: influenza symptoms, as shown in Fig 3 and S2 Fig. There were 10 sDNBs (**S11 Table**)  sDNB and early-warning signals based on the other threshold.(XLSX)  Click here for additional data file
Genes (9): IL1R2, TULP2, TYMP, STAT1, MYO10, ZNF652, SNF8, RPS6KA4, NRIP1

Column: pcbi.1005633.s013.xlsx-Table_S11-Unnamed_416
Caption: influenza symptoms, as shown in Fig 3 and S2 Fig. There were 10 sDNBs (**S11 Table**)  sDNB and early-warning signals based on the other threshold.(XLSX)  Click here for additional data file
Genes (9): CDC42EP2, MX1, OSER1, AARS1, NXT2, WNT4, CD164, USP15, PMVK

Column: pcbi.1005633.s013.xlsx-Table_S11-Unnamed_417
Caption: influenza symptoms, as shown in Fig 3 and S2 Fig. There were 10 sDNBs (**S11 Table**)  sDNB and early-warning signals based on the other threshold.(XLSX)  Click here for additional data file
Genes (9): TLK2, GNS, SMG1, AURKA, IFI6, SCPEP1, OGT, ZC3HAV1, RTP4

Column: pcbi.1005633.s013.xlsx-Table_S11-Unnamed_418
Caption: influenza symptoms, as shown in Fig 3 and S2 Fig. There were 10 sDNBs (**S11 Table**)  sDNB and early-warning signals based on the other threshold.(XLSX)  Click here for additional data file
Genes (9): MRPS28, MAGEC2, LAMTOR2, ETNK1, LY6E, CD40, DCTN5, IL3, SAP30

Column: pcbi.1005633.s013.xlsx-Table_S11-Unnamed_419
Caption: influenza symptoms, as shown in Fig 3 and S2 Fig. There were 10 sDNBs (**S11 Table**)  sDNB and early-warning signals based on the other threshold.(XLSX)  Click here for additional data file
Genes (9): CASP3, MX1, HILPDA, TIMM17B, MAFF, RIPK2, LIMK1, STN1, TNF

Column: pcbi.1005633.s013.xlsx-Table_S11-Unnamed_420
Caption: influenza symptoms, as shown in Fig 3 and S2 Fig. There were 10 sDNBs (**S11 Table**)  sDNB and early-warning signals based on the other threshold.(XLSX)  Click here for additional data file
Genes (9): RNF114, ACVRL1, YY1, SPCS3, FCER1G, TULP3, RBM3, RHBDF2, KYNU

Column: pcbi.1005633.s013.xlsx-Table_S11-Unnamed_421
Caption: influenza symptoms, as shown in Fig 3 and S2 Fig. There were 10 sDNBs (**S11 Table**)  sDNB and early-warning signals based on the other threshold.(XLSX)  Click here for additional data file
Genes (9): MAFF, RRAS, MXRA5, GALNT3, HIGD1A, CFB, ATP6V1F, TIMM10, QKI

Column: pcbi.1005633.s013.xlsx-Table_S11-Unnamed_422
Caption: influenza symptoms, as shown in Fig 3 and S2 Fig. There were 10 sDNBs (**S11 Table**)  sDNB and early-warning signals based on the other threshold.(XLSX)  Click here for additional data file
Genes (9): PLEKHB2, MTHFD2, GPC5, BATF, COX7C, EVI2A, SSR2, FCGR3B, TOP1

Column: pcbi.1005633.s013.xlsx-Table_S11-Unnamed_423
Caption: influenza symptoms, as shown in Fig 3 and S2 Fig. There were 10 sDNBs (**S11 Table**)  sDNB and early-warning signals based on the other threshold.(XLSX)  Click here for additional data file
Genes (9): CUL4B, TRIM25, PSMB10, PLAGL2, TNFRSF1A, ZNF423, CDV3, CD164, APOBEC3G

Column: pcbi.1005633.s013.xlsx-Table_S11-Unnamed_424
Caption: influenza symptoms, as shown in Fig 3 and S2 Fig. There were 10 sDNBs (**S11 Table**)  sDNB and early-warning signals based on the other threshold.(XLSX)  Click here for additional data file
Genes (9): PRKCI, EXOSC9, SSX1, ATP5F1B, RO60, CLIC2, FICD, CCNE2, PRKACB

Column: pcbi.1005633.s013.xlsx-Table_S11-Unnamed_425
Caption: influenza symptoms, as shown in Fig 3 and S2 Fig. There were 10 sDNBs (**S11 Table**)  sDNB and early-warning signals based on the other threshold.(XLSX)  Click here for additional data file
Genes (9): SDHC, SERPINA6, NT5C2, HBG2, LECT2, IFITM1, HSD17B11, LST1, PRND

Column: pcbi.1005633.s013.xlsx-Table_S11-Unnamed_426
Caption: influenza symptoms, as shown in Fig 3 and S2 Fig. There were 10 sDNBs (**S11 Table**)  sDNB and early-warning signals based on the other threshold.(XLSX)  Click here for additional data file
Genes (9): PLAAT3, DNMT3B, NDUFA9, FGG, BCL10, RECQL, MCF2L2, OPTN, ZFYVE26

Column: pcbi.1005633.s013.xlsx-Table_S11-Unnamed_427
Caption: influenza symptoms, as shown in Fig 3 and S2 Fig. There were 10 sDNBs (**S11 Table**)  sDNB and early-warning signals based on the other threshold.(XLSX)  Click here for additional data file
Genes (9): CARS2, LILRB4, CD86, C4BPB, TLR6, CREB5, MEFV, FLT4, ETV6

Column: pcbi.1005633.s013.xlsx-Table_S11-Unnamed_428
Caption: influenza symptoms, as shown in Fig 3 and S2 Fig. There were 10 sDNBs (**S11 Table**)  sDNB and early-warning signals based on the other threshold.(XLSX)  Click here for additional data file
Genes (9): HNRNPH2, TRIM25, IL1B, FMR1, ECI1, MSH3, DNPEP, STC1, H2BC3

Column: pcbi.1005633.s013.xlsx-Table_S11-Unnamed_429
Caption: influenza symptoms, as shown in Fig 3 and S2 Fig. There were 10 sDNBs (**S11 Table**)  sDNB and early-warning signals based on the other threshold.(XLSX)  Click here for additional data file
Genes (9): DCAF11, ADM, USP14, CSGALNACT2, SPAG7, ITGA4, SGK3, PFN2, FKBP1A

Column: pcbi.1005633.s013.xlsx-Table_S11-Unnamed_430
Caption: influenza symptoms, as shown in Fig 3 and S2 Fig. There were 10 sDNBs (**S11 Table**)  sDNB and early-warning signals based on the other threshold.(XLSX)  Click here for additional data file
Genes (9): YIPF1, CD68, NDUFS5, SMCHD1, PRRG4, DDX51, TMEM144, CISD1, KCNMB1

Column: pcbi.1005633.s013.xlsx-Table_S11-Unnamed_431
Caption: influenza symptoms, as shown in Fig 3 and S2 Fig. There were 10 sDNBs (**S11 Table**)  sDNB and early-warning signals based on the other threshold.(XLSX)  Click here for additional data file
Genes (9): KCNJ2, APOBEC3G, H3C3, FAR2, CDC123, DKK1, ADPRH, SLIT2, MED6

Column: pcbi.1005633.s013.xlsx-Table_S11-Unnamed_432
Caption: influenza symptoms, as shown in Fig 3 and S2 Fig. There were 10 sDNBs (**S11 Table**)  sDNB and early-warning signals based on the other threshold.(XLSX)  Click here for additional data file
Genes (9): BBOX1, MCF2L2, MEF2A, PTPRO, RB1, TRIM38, MET, THOC7, SIGLEC1

Column: pcbi.1005633.s013.xlsx-Table_S11-Unnamed_433
Caption: influenza symptoms, as shown in Fig 3 and S2 Fig. There were 10 sDNBs (**S11 Table**)  sDNB and early-warning signals based on the other threshold.(XLSX)  Click here for additional data file
Genes (9): ELF4, ADAM9, HIF1AN, DTL, CKAP4, HOXA6, SCARF1, PRMT5, COPS3

Column: pcbi.1005633.s013.xlsx-Table_S11-Unnamed_434
Caption: influenza symptoms, as shown in Fig 3 and S2 Fig. There were 10 sDNBs (**S11 Table**)  sDNB and early-warning signals based on the other threshold.(XLSX)  Click here for additional data file
Genes (9): UEVLD, HSP90AA1, NMI, CLCN5, MLH3, KIF23, EIF4G3, BCL6, GUCY1A1

Column: pcbi.1005633.s013.xlsx-Table_S11-Unnamed_435
Caption: influenza symptoms, as shown in Fig 3 and S2 Fig. There were 10 sDNBs (**S11 Table**)  sDNB and early-warning signals based on the other threshold.(XLSX)  Click here for additional data file
Genes (9): CHSY1, UPK3A, EXOSC9, SLC8A1, CCR1, TAP2, IFITM3, PHGDH, EIF1AY

Column: pcbi.1005633.s013.xlsx-Table_S11-Unnamed_436
Caption: influenza symptoms, as shown in Fig 3 and S2 Fig. There were 10 sDNBs (**S11 Table**)  sDNB and early-warning signals based on the other threshold.(XLSX)  Click here for additional data file
Genes (9): HERC6, ACP5, PSMA6, LCP2, SOBP, IL10, TSPAN4, DNAJC3, MSL3

Column: pcbi.1005633.s013.xlsx-Table_S11-Unnamed_437
Caption: influenza symptoms, as shown in Fig 3 and S2 Fig. There were 10 sDNBs (**S11 Table**)  sDNB and early-warning signals based on the other threshold.(XLSX)  Click here for additional data file
Genes (9): LIMCH1, TREML2, RPS23, NMI, CBR1, MRPL17, SFT2D2, H2BC12, ATG3

Column: pcbi.1005633.s013.xlsx-Table_S11-Unnamed_438
Caption: influenza symptoms, as shown in Fig 3 and S2 Fig. There were 10 sDNBs (**S11 Table**)  sDNB and early-warning signals based on the other threshold.(XLSX)  Click here for additional data file
Genes (9): CDH1, SDHC, MAFF, KCNJ2, PLEKHO1, EXO5, SLK, TMPRSS3, RNF31

Column: pcbi.1005633.s013.xlsx-Table_S11-Unnamed_439
Caption: influenza symptoms, as shown in Fig 3 and S2 Fig. There were 10 sDNBs (**S11 Table**)  sDNB and early-warning signals based on the other threshold.(XLSX)  Click here for additional data file
Genes (9): GIMAP4, SLFN12, NDUFB6, IFI6, ADCK2, ZNF394, SDHC, TPTE, RCAN1

Column: pcbi.1005633.s013.xlsx-Table_S11-Unnamed_440
Caption: influenza symptoms, as shown in Fig 3 and S2 Fig. There were 10 sDNBs (**S11 Table**)  sDNB and early-warning signals based on the other threshold.(XLSX)  Click here for additional data file
Genes (9): NES, SSB, IRF5, DOCK4, CARS2, DEGS1, ZNF430, MRPL3, ARFGAP3

Column: pcbi.1005633.s013.xlsx-Table_S11-Unnamed_441
Caption: influenza symptoms, as shown in Fig 3 and S2 Fig. There were 10 sDNBs (**S11 Table**)  sDNB and early-warning signals based on the other threshold.(XLSX)  Click here for additional data file
Genes (9): GCA, RBBP5, NDUFB1, CYB5R3, LARP4B, HEBP2, REL, CDKN2D, TMOD2

Column: pcbi.1005633.s013.xlsx-Table_S11-Unnamed_442
Caption: influenza symptoms, as shown in Fig 3 and S2 Fig. There were 10 sDNBs (**S11 Table**)  sDNB and early-warning signals based on the other threshold.(XLSX)  Click here for additional data file
Genes (9): CDS1, GGCX, OAS3, CEP15, GTPBP8, MYOF, CMKLR1, ASGR1, COMMD8

Column: pcbi.1005633.s013.xlsx-Table_S11-Unnamed_443
Caption: influenza symptoms, as shown in Fig 3 and S2 Fig. There were 10 sDNBs (**S11 Table**)  sDNB and early-warning signals based on the other threshold.(XLSX)  Click here for additional data file
Genes (9): TUBG1, FBXO9, TMED9, ALAS2, EMC9, H4C8, CUL4B, SDF2L1, RIPK2

Column: pcbi.1005633.s013.xlsx-Table_S11-Unnamed_444
Caption: influenza symptoms, as shown in Fig 3 and S2 Fig. There were 10 sDNBs (**S11 Table**)  sDNB and early-warning signals based on the other threshold.(XLSX)  Click here for additional data file
Genes (9): IRF9, TSNAX, SQOR, ELF4, SORT1, CASP5, CD55, SFN, ICOS

Column: pcbi.1005633.s013.xlsx-Table_S11-Unnamed_445
Caption: influenza symptoms, as shown in Fig 3 and S2 Fig. There were 10 sDNBs (**S11 Table**)  sDNB and early-warning signals based on the other threshold.(XLSX)  Click here for additional data file
Genes (9): PHLDA1, DYNLT1, RAD23A, SFRP4, SATB2, PLAAT3, PJA2, TANK, PPP4R2

Column: pcbi.1005633.s013.xlsx-Table_S11-Unnamed_446
Caption: influenza symptoms, as shown in Fig 3 and S2 Fig. There were 10 sDNBs (**S11 Table**)  sDNB and early-warning signals based on the other threshold.(XLSX)  Click here for additional data file
Genes (8): FFAR2, TMPO, CD38, NECAP1, RLN1, SNRPD1, RBCK1, DUSP6

Column: pcbi.1005633.s013.xlsx-Table_S11-Unnamed_447
Caption: influenza symptoms, as shown in Fig 3 and S2 Fig. There were 10 sDNBs (**S11 Table**)  sDNB and early-warning signals based on the other threshold.(XLSX)  Click here for additional data file
Genes (9): MELK, POLR3G, RNF25, AKAP10, GALNT3, IFI6, FMR1, SERPINB1, FUT4

Column: pcbi.1005633.s013.xlsx-Table_S11-Unnamed_448
Caption: influenza symptoms, as shown in Fig 3 and S2 Fig. There were 10 sDNBs (**S11 Table**)  sDNB and early-warning signals based on the other threshold.(XLSX)  Click here for additional data file
Genes (9): HNRNPH1, RPH3AL, TLR5, TUBB, PPP4R2, RETREG2, FKBP1A, LIMK2, CDC42EP2

Column: pcbi.1005633.s013.xlsx-Table_S11-Unnamed_449
Caption: influenza symptoms, as shown in Fig 3 and S2 Fig. There were 10 sDNBs (**S11 Table**)  sDNB and early-warning signals based on the other threshold.(XLSX)  Click here for additional data file
Genes (9): CYP2C8, SMAD3, TMEM140, ALDH1A1, HLA-DMA, LMO2, SEC62, TOR3A, KRT17

Column: pcbi.1005633.s013.xlsx-Table_S11-Unnamed_450
Caption: influenza symptoms, as shown in Fig 3 and S2 Fig. There were 10 sDNBs (**S11 Table**)  sDNB and early-warning signals based on the other threshold.(XLSX)  Click here for additional data file
Genes (9): NFKBIE, ANXA3, NPL, DOCK4, PSEN1, CDC42EP3, PSMB3, NCKAP1, RPL37

Column: pcbi.1005633.s013.xlsx-Table_S11-Unnamed_451
Caption: influenza symptoms, as shown in Fig 3 and S2 Fig. There were 10 sDNBs (**S11 Table**)  sDNB and early-warning signals based on the other threshold.(XLSX)  Click here for additional data file
Genes (9): MRPS18A, SRGN, ZBBX, NID2, CDC45, PSMA4, SOCS3, NFIL3, FBXO9

Column: pcbi.1005633.s013.xlsx-Table_S11-Unnamed_452
Caption: influenza symptoms, as shown in Fig 3 and S2 Fig. There were 10 sDNBs (**S11 Table**)  sDNB and early-warning signals based on the other threshold.(XLSX)  Click here for additional data file
Genes (9): ZNF91, SP140L, OSM, COL2A1, MTCH2, C1GALT1, IFITM1, BMERB1, PPP1R12A

Column: pcbi.1005633.s013.xlsx-Table_S11-Unnamed_453
Caption: influenza symptoms, as shown in Fig 3 and S2 Fig. There were 10 sDNBs (**S11 Table**)  sDNB and early-warning signals based on the other threshold.(XLSX)  Click here for additional data file
Genes (9): FGL2, PHF21A, DCAF11, SNX1, TDRD7, ATAD2, PHLDA2, C14orf93, TASL

Column: pcbi.1005633.s013.xlsx-Table_S11-Unnamed_454
Caption: influenza symptoms, as shown in Fig 3 and S2 Fig. There were 10 sDNBs (**S11 Table**)  sDNB and early-warning signals based on the other threshold.(XLSX)  Click here for additional data file
Genes (9): RAB29, LYRM1, CAMK1, SNX10, RBFOX2, PDP1, SS18, MSL3, CBLN1

Column: pcbi.1005633.s013.xlsx-Table_S11-Unnamed_455
Caption: influenza symptoms, as shown in Fig 3 and S2 Fig. There were 10 sDNBs (**S11 Table**)  sDNB and early-warning signals based on the other threshold.(XLSX)  Click here for additional data file
Genes (9): KRT75, LAIR1, CISD1, CASP4, ACP2, ADAR, DLK1, TFAM, SELENBP1
